Paper: PMC8366524
Source: Rummagene, which extracts columns of genes from supplementary tables. Genes are given as human symbols even where the study used another organism, and not in the table's order.

Column: peerj-09-11897-s006.xlsx-16smam_standards-sample
Caption: The results of the experimental feeding qPCR, with the CT values for the standards and the experimental samples  Click here for additional data file
Genes (6): CRYBG1, ST7, MMP11, CD82, SDCBP, DENND2B
